Paper: PMC11380654
Gene lists read by software from the paper's tables and supplementary files (Rummagene). Names were converted to human gene symbols, whatever the organism studied; row order is not kept.

Column: 18_2024_5370_MOESM1_ESM.pdf-0-GENE; 18_2024_5370_MOESM1_ESM.pdf-1-GENE
Genes (42): ATF6, BAG1, BAG2, BAG3, BAG4, BAG5, CCS, CCT2, CCT3, CCT4, CCT5, CCT6A, CCT6B, CCT7, COQ8A, CRYAA, CRYAB, DNAJA1, DNAJA2, DNAJA3, DNAJA4, DNAJB1, DNAJB11, DNAJB12, DNAJB13, DNAJB14, DNAJB2, DNAJB5, DNAJB6, DNAJB7, DNAJB8, DNAJB9, DNAJC1, DNAJC10, DNAJC11, DNAJC12, DNAJC13, DNAJC14, DNAJC15, DNAJC16, DNAJC17, DNAJC18

Column: 18_2024_5370_MOESM1_ESM.pdf-0-GENE_1; 18_2024_5370_MOESM1_ESM.pdf-1-GENE_1
Genes (42): DNAJC21, DNAJC3, DNAJC4, DNAJC5, DNAJC5B, DNAJC5G, DNAJC6, DNAJC7, DNAJC8, DNAJC9, HSF1, HSF2, HSF4, HSP90AA1, HSP90AB1, HSP90B1, HSPA14, HSPA1A, HSPA1B, HSPA1L, HSPA2, HSPA4, HSPA4L, HSPA5, HSPA6, HSPA8, HSPA9, HSPB1, HSPB2, HSPB3, HSPB6, HSPB7, HSPB8, HSPD1, HSPE1, HSPH1, PFDN1, PFDN2, SERPINH1, SIL1, TCP1, TOR1A
